Paper: PMC10894114
Gene lists read by software from the paper's tables and supplementary files (Rummagene). Names were converted to human gene symbols, whatever the organism studied; row order is not kept.

Column: 432_2023_5552_MOESM2_ESM.csv--Table_S1_CD8_T-cell_marker_genes_screened_from_the_GSE150430_cohort
Genes (108): ABI3, AKNA, APOBEC3C, APOBEC3G, ARAP2, ARHGAP30, ARHGEF1, ARL4C, BATF, BIN2, BTN3A2, C12orf75, CALM1, CCL3, CCL4, CCL5, CCR5, CCSER2, CD44, CD84, CD8A, CD8B, CDC42SE2, CELF2, CHST12, CILK1, CKLF, CLDND1, CLEC2B, CMC1, COTL1, CRIP1, CRTAM, CTSW, CXCL13, DGKZ, DUSP21, EMB, EOMES, FASLG, FCER2, FYB2, GIMAP6, GLIPR2, GNLY, GPRIN3, GYG1, GZMA, GZMB, GZMH, GZMK, HAVCR2, HLA-C, ID2, IFITM1, IFNG, ITGA11, ITGAE, ITGAL, ITGB2, ITM2C, JAML, KLRD1, LAG3, LCP1, LYAR, LYST, MBP, MT1F, MYO1F, NFATC2, NGFR, NHERF1, NKG7, NT5E, OASL, PAG1, PAXX, PCSK7, PLAAT3, PLEKHF1, PPP1R18, PRF1, PSMB9, PSTPIP1, PTPN22, RAB27A, RASAL3, RESF1, RGCC, RGL4, RUNX3, SAMD3, SELP, SELPLG, SEPTIN12, SH3BGRL3, SLA2, SLF1, SPATA13, SSPN, SUN2, SYNE1, SYTL3, TBCD, THEMIS, TUBA4A, WIPF1

Column: 432_2023_5552_MOESM3_ESM.csv--Table_S2_EIF3C-realated_CD8_T-cell_marker_genes_and_their_correlation
Genes (20): CD52, CD99, CHST12, CKLF, CTSW, CXCR6, GMFG, HMGB2, IFNG, ITGAE, JAML, KLRD1, LYAR, MT2A, OPTN, PSTPIP1, PTMS, S100A4, TBC1D10C, ZAP70
